Gene lists read by software from the paper's tables and supplementary files (Rummagene). Names were converted to human gene symbols, whatever the organism studied; row order is not kept.

Genes (22): ACKR1, ASXL1, ASXL2, ATM, BCOR, BRAF, BRCA1, BRCA2, BRCC3, CBL, CBLB, CCDC157, CEBPA, CHEK2, CREBBP, CSF1R, CSF3R, CTC1, CTCF, CUX1, DNMT3A, EED
Column: mmc1.docx-1-ANKRD26

Genes (21): ETNK1, ETV6, EZH2, FBXO11, FBXW7, FLT3, FMNL3, GATA1, GATA2, GATA3, GNA13, GNAS, GNB1, HERC2, IDH1, IDH2, IKZF1, IKZF2, IRAK1BP1, JAK1, JAK2
Column: mmc1.docx-1-EP300

Genes (20): KDM6A, KIT, KLLN, KMT2A, KMT2B, KMT2D, KRAS, LUC7L2, MFSD11, MPL, MSH6, MYO6, NF1, NOTCH2, NPM1, NR0B2, NRAS, NXF1, PALB2, PAX5
Column: mmc1.docx-1-JAK3

Genes (22): PDS5B, PDSS2, PHF6, PHIP, PPM1D, PRPF40B, PRPF8, PTEN, PTPN11, RAD21, RUNX1, SETBP1, SETD2, SETDB1, SF1, SF3A1, SF3B1, SH2B3, SLC24A5, SLC39A3, SLC45A2, SMC1A
Column: mmc1.docx-1-PCCB

Genes (15): SRCAP, STAG1, STAG2, STAT3, SUZ12, TET2, TP53, U2AF1, U2AF2, VPS33B, WT1, YLPM1, ZBTB33, ZNF318, ZRSR2
Column: mmc1.docx-1-SMC3

Genes (25): ASXL1, ASXL2, ATM, BCOR, BCORL1, BRCA2, CBL, CBLB, CEBPA, DNMT3A, GNA13, GNB1, JAK1, JAK2, JAK3, NF1, PPM1D, RUNX1, SF3A1, SF3B1, TET2, TP53, U2AF1, U2AF2, WT1
Column: mmc1.docx-3-Gene_Names

Paper: PMC11782012
